Paper: PMC11533665
Source: Rummagene, which extracts columns of genes from supplementary tables. Genes are given as human symbols even where the study used another organism, and not in the table's order.

Column: main.nxml-Table_1-Unnamed_0
Genes (16): CYP2C9, EGFR, EGR1, TOP2A, STAT3, CYP2E1, HSPB1, CYP1A2, NQO1, CXCL2, CYP2C19, PON1, SPP1, MCC, XDH, SFN
